Gene lists read by software from the paper's tables and supplementary files (Rummagene). Names were converted to human gene symbols, whatever the organism studied; row order is not kept.

Genes (5): CD47, IRF1, KDM6B, STAT1, STAT2
Column: Table_1.doc-0-Gene
Caption: change in endogenous normalizer gene expression (18 s). The primer sequences are listed in **Supplementary Table 1**  Click here for additional data file

Paper: PMC7067288
